Paper: PMC4105133
Gene lists read by software from the paper's tables and supplementary files (Rummagene). Names were converted to human gene symbols, whatever the organism studied; row order is not kept.

Column: NIHMS562371-supplement-supplementary_table_1.xls-Glimcher_Supplementary_Table_1-Unnamed_1
Caption: up-regulated by XBP1. This gene set was defined as the XBP1 signature (Fig. 4a, **Supplementary Table 1**)
Genes (69): ARFGEF2, ARHGEF10, ARL1, AXL, BHLHE40, BRD2, CAMKK2, CCNE2, CCNG2, CDK6, CHSY1, DDIT3, DDX17, DNAJB9, DPM3, EFNA1, ELK4, ENTPD7, EP400, EPRS1, GOLIM4, GORASP1, H1-4, IL17RB, ITFG2, ITGB1, KAT6B, LAMA1, LTN1, MAFG, MAN1A2, MTDH, NR3C1, NUAK1, PCLO, PDE8A, PDIA5, PDK1, PMEPA1, PNPLA6, POLR3F, PPFIBP1, PPIG, PPP4R2, RAB26, RIT1, RLF, RO60, RSL1D1, RSRC2, SCAMP1, SDF2L1, SETX, SIAH2, SIK1, SIVA1, SLC1A4, SLC6A6, SON, TAOK1, TIMM17B, TOP1, UBE2O, WDR7, WWC2, XBP1, YTHDC2, ZFX, ZNF292
